Paper: PMC8016736 (part 3 of 3)
Gene lists read by software from the paper's tables and supplementary files (Rummagene). Names were converted to human gene symbols, whatever the organism studied; row order is not kept.

Column: NIHMS1664991-supplement-1664991_Supp_Tab2.xlsx-Math_Multivariate_Stats-Unnamed_0
Genes (2251): PTPRK, MAP2K4, SCFD1, CCDC97, RRAGC, GTF2F1, TLN1, TMEM59L, CSRNP3, PTH2R, PRMT6, NOL10, EPHB4, ORC5, CNTNAP2, RGL3, MYNN, ITM2C, ATP13A2, GNPAT, EEF1D, ZNF729, ZNF510, KCNF1, SKA3, UPK2, TINAGL1, GEMIN4, CD244, TMEM109, TIRAP, EXOC6B, ARL6IP6, PFKL, RPL8, BORA, NHERF2, ADAMTS5, STX1B, RNF213, FPGS, TMEM267, XPC, FBXO30, UBE2O, ARK2C, DNMT3A, GALNT13, RPS19, IL18BP, ZNF513, MCF2L, CAPZA2, ATP13A1, SLC71A1, XPA, ZNF493, ZNF282, RNF180, GOLGA5, WBP1L, STAC2, PLD3, INCENP, PTRH2, ALPL, DPY19L3, LAT, LRP8, CCDC112, IFIT3, GNPDA2, ACTR6, LYPLAL1, ACOT7, USP37, FERRY3, PPFIA2, FMO2, OAZ2, GDI1, SIVA1, DDB1, ZNF724, HECW2, ZNF420, TNFRSF10C, JAK3, SBF1, PIKFYVE, ZNF879, ZNF737, SEC31A, EPPK1, COX16, PPP1R10, PAQR3, SIRPA, SETX, CGREF1, IGSF22, SCAF8, FAU, ANKRD9, TSEN54, WDR33, FHL3, PIGN, TMEM145, NSMCE4A, CELF5, C17orf58, ZNF865, VPS45, FCHSD1, NOS3, NALF2, NT5DC2, SYT1, MBNL1, SESTD1, ARIH1, AGPAT5, CRLF3, PLK4, BCAN, ROBO1, TKFC, PRR29, MAPKAP1, KCNH2, LSAMP, MID1, MICALL2, UBE2E3, WDR45, STRIP1, METTL4, TMEM9, KIFC3, CLCN7, TMEM61, PRR16, ZNF721, ALKBH7, UBE2S, RBM10, CSNK1G2, RALA, GOT2, MRPS9, ACVRL1, PDE4A, COPRS, SGTB, DHDDS, C9, FIRRM, PHC3, CLCA2, GPS1, MEDAG, PPIP5K2, FSTL3, IFFO1, TMCO1, EPB41L1, TAGLN3, FIGNL1, NFE2L3, PIK3C2A, SLC7A5, ENO3, BMX, RSL24D1, CAPN7, DUSP26, PRH1, GPX4, PRKG1, WDR4, CACNA2D1, DUSP11, ANO10, YIF1A, IRAK1, COX4I1, BRAF, MTX2, TCIRG1, USP6NL, GRN, DDX27, METTL25, RALGAPA2, INTS2, IL1RAPL1, STK40, VWCE, MAP3K14, PARPBP, CHMP6, TMEM209, SNRNP70, ZC2HC1A, FGF2, VASP, HPCA, SNF8, METTL23, PPP1R9B, BRINP3, NALCN, TMEM131, GNRH1, CD226, GRIK5, GTF3C3, TNRC18, RPS6KA6, SPAG4, SLC38A5, TAOK2, ZYX, WRN, GREM1, GASK1A, U2AF2, DCAF17, UBR2, DHRS13, PLAT, LRRC32, PAX7, CDKN1A, KLHL17, DRG2, SMPD4, SCOC, PTPN5, ARAP1, GUK1, NMRAL1, SOX11, NUDT16L1, COL9A1, ZNF529, RNPS1, HEATR1, ATL2, ALS2CL, YAE1, ZNF257, BRSK2, DNAJA3, AK1, USP38, FDXR, PON1, NISCH, GALNT9, FRAT2, GABRD, RABEPK, FASTKD3, SEZ6L2, NACC1, WDR6, C3orf38, SNX24, EXOSC5, NIPSNAP2, FLOT2, MAP7D2, LGR4, PGGT1B, ATP1A2, ESAM, ZNF460, CASP9, FOXK1, HACD2, KIFC2, GSTO2, TRAM2, SP2, RAB14, A1BG, GPR75-ASB3, CTSA, HK1, AARD, GRK6, KCNC4, ARMC10, HMBOX1, CAMKMT, ZNF680, NCF4, ZNF200, NOMO2, ROCK2, ZFP1, WDHD1, COX6B1, GPX1, APOM, BRWD3, C2orf72, CRHR2, RPL3, ZNF141, TUFM, SCNN1B, ZNF248, GPAT4, MICU3, DCAF6, ALG10B, NATD1, CMKLR2, KIRREL1, TYW3, GPR179, SLC25A39, PRPF19, GCN1, DMAC2, LRP1, CD163L1, RAB7B, RPAP2, DUS2, TGIF1, TTLL12, SLC7A4, SLC46A3, SYVN1, PMS1, GPC1, ATG2A, CR1, TCEA2, SNX13, EPN1, ZSWIM8, MCCC1, IRF3, SELENOF, CREG1, TMED7-TICAM2, ACTR3C, B4GALT7, TMEM67, WNT10A, AKAP19, ZNFX1, GRIK2, SFT2D3, STPG1, SELPLG, CDC123, ACOX3, NCK1, ZNF22, RFX5, CDCA2, MRRF, MAPDA, MACROD1, AGAP3, CBLB, ITGB3BP, EBAG9, KCNAB3, RAPGEF2, CAMK1G, ACTL6A, ZNF91, ZNF853, IGFBP3, ADPRHL1, DEAF1, BTBD6, ZMAT1, ASXL2, SKI, ZNF326, PTGS2, VPS28, EEF2, ARRB2, SSBP4, NPDC1, KAT2A, RHBDF1, FIBP, SRBD1, TRIM8, RAB33B, FAF1, ZCCHC7, SLC35E2B, PANK4, IZUMO4, KIAA0319, NEU1, RB1CC1, CEBPB, ARHGDIA, MED13L, NAPA, ZNF624, GALC, ITGB7, B3GAT1, FSCN3, PSMD5, MFF, GMIP, MGAT3, CRAT, INTS7, TMEM161B, LGALS1, MRPL28, CRLS1, PDZD4, IFTAP, TMPRSS5, TNK2, WASL, CASK, ZNF266, LAMA2, FEZ2, PAPSS1, CCDC152, VPS13A, SULT1C4, GDPGP1, CORO1A, NUBPL, TMCO4, RNF217, STX17, MON2, NIPSNAP3A, TDRD3, ATP6V0B, RYR1, KDM6B, SPDL1, ZNF83, GTF2H2C, TOMM40L, PGAP2, KLF16, RFK, GUCD1, ATRAID, P4HTM, CNTN6, FAT2, ENO1, CD46, ACP1, PLPPR3, KGD4, B3GAT2, TLE3, ANO8, PTK7, ANKRD36, LDHD, PLGRKT, ADAM32, MAP3K7, P2RX4, DOC2B, ZNF445, ZNF469, PPFIBP1, TBC1D23, LYRM2, WDR81, NIFK, IMPACT, PCDH1, HLA-B, AFAP1, PLCB3, PCGF2, C14orf39, PALM, GRK3, FBXO9, ROM1, SLC12A4, FBXO11, HAUS5, GRIPAP1, ERAP2, ASPHD1, NR1H3, INPP5K, CACNG4, ARMC1, DYNC1LI1, PCYOX1L, UNC5A, NDUFA3, NUDC, DYRK1B, PCK2, ELP4, COTL1, CHM, ZNF142, GAA, HELQ, ASTE1, TMA16, TMEM63C, ST3GAL6, MICAL1, STX10, SH2B3, PIF1, ZNF414, DR1, TFPI2, NDUFAB1, MOGS, ACTR2, ZBED8, ADAMTS9, PRKD2, PQBP1, PRRX2, TYK2, CHD3, NLRP1, PLCD1, ZDHHC13, C5orf15, IFT25, BRICD5, XAB2, FMNL1, HAVCR2, TMEM70, INTS10, LTBP3, CWC25, ARK2N, IFI27, NHERF1, TMEM151B, MMP17, N4BP2L2, KNDC1, CPLX3, DCTN4, ELOF1, TMEM223, NDUFA1, RHOT1, PNKD, GSKIP, CSGALNACT2, PLP2, CEP57L1, CXCL16, FBXO8, BOP1, STK24, ETV1, CDH7, CALCRL, RXFP1, NOP53, BSN, QSER1, SAMD14, DOCK7, IL4I1, PDGFB, FAM163B, TENT2, CDKL4, GNAQ, STAU1, QTMAN, NELL2, CDIPT, STT3B, IDH3G, TSLIG3C, ZNF684, FUT8, CFAP69, KIFAP3, GPANK1, FAM114A2, ZNF263, DGAT1, NOTCH2, POLA1, ESRRA, GCFC2, SYCP2, TMX3, LACTB2, FAM13B, HSPBP1, SYN1, TTLL2, ARHGAP5, NCKIPSD, HLA-C, PTPRS, TIMP1, BMPR1A, C1orf52, GLRB, MIDN, TRNT1, TARS2, LRRC23, EMP3, VTI1A, GPHN, METTL27, GRIN2C, CNTNAP1, CLTA, C12orf42, NUP37, CALB1, C17orf107, TMEM33, MDC1, VWA8, ZNF546, AGL, DRAP1, IGSF11, RAPGEF6, CHD5, ASB9, RABL6, ADCY3, TRPV2, SCARB1, FAM149A, NBPF14, MATK, PHF6, H1-3, TMEM151A, PKN2, GRTP1, GAREM2, PTPN12, PIK3R4, TPPP, DDX52, KIF5A, SHISAL1, ADAP1, GDPD4, L1TD1, ERBB4, ATF6B, UBXN4, BMP4, TSR2, CREB1, SCARF2, LMLN, GABPA, SEPTIN3, GPR137B, RAB11FIP2, TEKT1, ZNF385C, B3GNT9, ATP5PB, RELL2, C1QC, FARSB, KNL1, CPNE5, SCAMP1, DBT, AGO3, SMAD5, MBOAT7, RRAS2, CBX2, NCOR2, MKKS, ZNF358, NEGR1, DNAH3, SEC22A, FAM3A, G2E3, RPLP2, ARL6, ITFG1, PUS10, GSTCD, ANK2, STXBP1, LYST, BAX, SCARA3, MGARP, PUSL1, PLEKHA1, ALG6, OLFML3, WASHC4, MTREX, RHBDD1, ZNF671, C11orf58, DCDC2C, ADA2, PFKFB3, TRIM25, TMX4, MIGA1, FURIN, TTC13, NBN, RABL2B, CASC3, RECK, KCNC1, UCHL5, SLC25A45, DKK2, AXDND1, SH3GL1, RLIG1, UCK1, SESN1, ARMH1, NT5C, C2orf42, CYLD, BTBD1, ILF3, ZNF626, HPGD, ZNF214, PCP4L1, MZT2B, ISLR2, DNAI7, HRAS, LPCAT1, SYT14, TRIM33, TNXB, MYL5, TDRD9, SAA2-SAA4, CD34, ZNF277, COG5, HSD17B10, POLD2, HACL1, AHNAK2, PLEKHH3, CMIP, MARCHF6, SNAPC3, ASIC4, CADM3, UBXN2B, RASGEF1B, PYM1, TXNDC16, EPHA8, TRIM65, ELL2, UFM1, SLC6A17, FBXO41, NLK, DNM1, MFSD1, PTOV1, TBCK, S100A1, MADD, PHF21B, KCNC3, PER1, BCL9L, HLA-A, MRC2, FZD3, HSF2, SELENON, FOXO6, MRPS26, RAB3D, NXF1, SULF2, TCEA1, ABCA2, RILPL1, NUCB1, A2M, TAX1BP3, GIN1, COG3, ACTR10, NOL4L, SLC25A36, PHF20L1, SNRNP25, HS2ST1, ECHDC3, ANKRD13B, TYROBP, THOC5, ARVCF, INPP5E, TMEM237, RENBP, LIMK1, ABCC6, PAN3, CDC7, SEMA6C, RPS9, FBXW5, SPX, WDR75, ZDHHC11, CARM1, PTPN13, PLTP, ZNF572, TMEM181, NFXL1, ETFDH, FIGN, WDPCP, RAC3, PRMT3, CKMT1A, TPCN2, PPP1R18, ISLR, SENP1, ACSS3, SPOCK2, LRIF1, POFUT1, ZNF782, ABRAXAS1, DTWD2, PPFIA3, PLCG1, DTYMK, LRRC4B, ZC2HC1C, LDOC1, HSD17B13, PTPRN, SMYD1, UBR4, CELSR1, RANBP3, KMT2B, ARFGEF3, DAD1, PLXNB2, DHX34, RASA1, DAGLA, KLHL7, GPT2, RAB11FIP3, PTPRU, ADGRL3, MOB3A, DYNLRB2, LAMA5, NAA15, GALK1, MT3, UBE2D3, SPTBN2, TES, NFATC4, CEP126, HOMER1, FBRS, APCDD1, MYEF2, MYH9, GPBP1, NOP56, VPS33B, ARRB1, ALG13, PTDSS1, ATAD1, VAX1, ETFA, SEC23B, FGR, DPH3, ZNF526, CELSR3, JADE1, PRDM15, RAI1, TRAK2, FAM53C, ENKD1, KRABD5, PPP2R5A, CXXC1, UNKL, PPP6R1, PIAS1, ZNF675, ORC4, DCUN1D2, EPS15L1, EIF6, PILRA, PIP5K1C, UGGT2, DPF2, CLMB, MLLT1, TM9SF3, NSMAF, TACC2, TNFSF4, PEX6, ABHD15, ELFN2, ZNF316, DNAJC3, IGHMBP2, MAST1, SLC35F5, BAK1, ADAMTS20, ELAPOR1, ALG8, SLC4A11, RECQL, RCOR2, ODR4, C5AR2, ZNF714, CENPE, FOSL2, FCGBP, LDB1, CDK16, ANAPC11, NR1D2, PIM1, ARMC12, USP25, DCUN1D1, NCAM2, MT1E, PLXNA2, GADD45GIP1, SNCG, FOXO1, RXRA, SRP9, RBM44, COMMD2, SLC35B3, ZNF354C, CHRNB1, LMBRD1, ATP13A4, RGS5, LAMB2, RBPMS2, FAM149B1, TMEM258, TAF2, BTBD3, NLGN1, DCUN1D5, STRN4, NALF1, GOLGA7B, PRADC1, MCU, PARD3, RSRC1, RSBN1L, WNT7A, ESD, PSMB4, USP12, CLEC4E, UBC, RPL28, MFGE8, TGM2, MED9, GDAP2, EXOC4, ORC2, GLB1L, FAM194C, ZNF687, SAV1, ATF2, FERMT3, GPR153, PDIA4, TEX9, NDUFAF7, COMMD5, RPL13, NECAB3, CHRM1, PPP1R1B, BMERB1, LRRFIP2, PVR, PNPT1, RSBN1, PRDM16, SERPING1, FKBP10, EIF3K, ST7L, DPYD, ALKBH4, SRRT, MBIP, GLP2R, MANEA, ARHGAP9, FHL5, SHF, FEZF2, ZNF596, CALU, CCDC91, SNPH, ZFP69, DHX36, GTPBP3, SLC8A2, GANAB, ELMOD2, CDK2AP2, SSH3, EGLN3, PCNP, SNX14, TRPV5, RMI1, TXNDC9, FAM171B, NR2C1, TBL1XR1, PEX1, ST3GAL1, ECHDC1, ZNF324, TXLNA, IL34, AGT, HUWE1, DPY19L2, URI1, SSR3, GMCL1, EGR2, CIZ1, SMN2, DOHH, FBXO3, NDUFS6, ZNF205, SETD5, NBPF19, MEGF9, ADSS2, HIC2, FH, ZBTB39, TEAD4, UNC93B1, ZNF92, CYB5R3, NOS1, CAMK2G, ABHD17A, PHYHIP, NPIPB5, PLEC, SIRT3, FBXL15, SPATA24, EHBP1L1, FCHO2, RIOK2, XKR7, CERT1, MAP1LC3B, DCHS1, TBCB, NFAT5, GREM2, ING5, PCDH9, RNF14, TAB3, SLC35A3, ZZZ3, POLR2I, ICAM5, ZSWIM6, LYAR, TRIM67, ARB2A, HMGCL, MSI1, IQCE, RBM42, KIF3C, ZNHIT3, HENMT1, SLCO4C1, ZMYM4, CCDC137, KCNAB2, MARK2, SH3BP1, ANAPC4, FOCAD, ZNF676, COL27A1, RAP1GAP, SLC22A6, ZSCAN18, ZDHHC17, CNPY3, RARG, PPP6R3, FAP, ANK1, IMMP2L, SLC25A11, SIDT2, MFN1, DGCR6L, RASL11A, ZNF253, RFX4, RHOBTB3, RAB32, FSTL5, SPTAN1, THAP11, CCNB1IP1, ZNF302, VARS1, GABARAPL2, NOL6, SLC38A7, FKBP9, ALDOA, NIPAL1, PRR5, SLC12A1, IL20RB, MYO6, POLI, PKMYT1, SIN3B, RET, DNAJC30, KLHL35, C2orf76, NBEA, BRD10, MCM3AP, PCCA, IGSF9B, ARRDC1, UBE2A, TMCC1, POMT1, CKB, DGKQ, RPL6, ACIN1, ZNF70, STAT6, ELOB, TUBE1, CSMD3, WNT3, BGN, CLINT1, DYRK4, ISG20L2, ERGIC2, INSRR, CNOT3, KCNT1, ADO, UBE2D1, AZI2, SUPT20H, AP1B1, AUH, CPT1A, MPG, DHX29, RASSF5, ARPP19, HYAL1, ANTXR2, LRR1, CSDC2, DDX1, CCDC102B, PORCN, TYRP1, CA7, TMED5, FAM241A, MED23, MTTP, MAGI2, HPR, SMARCD3, TFE3, TIPE1, KLHL25, ALG10, ATP5ME, CD68, CD302, GRID2IP, DPP3, ASGR1, ADGRG1, FGF22, CNTN1, DCUN1D4, SFTPA2, RMP64, EXOC5, FPGT-TNNI3K, SLC49A4, TMEM107, RPE, ATOSA, CD14, ATG10, DHRS11, CCDC15, EPHB6, FANCA, ATP6V1F, BRD4, ZNF317, PRCD, IDE, CENPT, DNAJB4, ANK3, SLC37A4, PKD2L2, HGS, PRKCI, SNX2, SCFD2, ENGASE, SLC10A7, CRISPLD1, SSH1, MED24, HACE1, EMC2, INO80D, PRODH, USP20, CLIC2, PILRB, CPOX, IL7, INSIG2, MIER1, HMGB1, MTOR, ZNF274, POLD3, YPEL3, LRGUK, PON2, TMEM86A, SYT7, PRKAR1B, ZNF12, GSE1, AP3S1, FBXL17, SMKR1, G6PC3, PLEKHG5, SYT12, IFT140, GPRASP1, NFS1, R3HCC1, RUNDC3A, MYO1F, FAM110B, MMP14, AMPD2, POLB, PKP2, ECE1, BBS9, PHTF2, ZNF763, ACOT13, CCDC28A, GPR137C, UTP23, ARPC4-TTLL3, MMP15, ITIH5, PSMD4, TFG, COMMD8, MINDY3, PLEKHA8, SCUBE2, FOXP2, CDC73, ZNF428, SLC12A7, SLC30A7, CEP63, BCKDHB, LINGO1, NPAS3, GSK3B, SLC26A6, PLGLB1, BPIFC, HDAC5, ZNF442, SLC29A2, CLTB, ANKRD35, BTAF1, LZTR1, BLTP2, PHRF1, HEATR6, FNTA, TRIM24, GPC5, FHOD1, SLC39A10, ATG5, GALNT16, CUTC, CNTN4, MICAL2, UBTD2, C20orf96, GRIN2D, PAFAH1B3, GXYLT1, RC3H1, MIB1, TAF11, ENOX1, IL1R1, BTBD2, DNMT3B, RUSC2, PLCD3, HECTD3, CBR4, PUM2, NNT, ZNF208, C1orf174, PBK, TESK2, OGDHL, NMT1, BET1L, USP5, POLR3H, XPO4, ZNF471, ANKRA2, C1orf53, ATL1, SLC1A4, PCDHB14, MLLT6, IPMK, TBC1D15, M1AP, DARS2, ABCG2, RNF123, CAPG, PRRC2B, SETD1B, RUBCN, HSD17B6, C1orf141, STRA6, BBC3, SLC25A53, PLEKHA3, TAF1D, YIPF4, POT1, CHL1, OMD, GSTO1, FLAD1, BBS2, SSU72, GAR1, LPP, ARHGEF4, TRIM46, WDR55, KCNJ11, RO60, SREK1IP1, RFX1, ORAI2, KCTD17, TCF24, CERK, CD74, INPPL1, ZC3H11D, NCAPG2, PARVG, SP4, ANPEP, NARF, ADAMTS10, STK11IP, PRRC1, AXIN2, NFYB, TSNAXIP1, HDHD5, GIGYF1, PYGM, ROGDI, C5orf22, CARF, TMEM119, GTF2F2, LGALS9, WIPI2, RBL1, ZBTB47, PPP2R5E, FAM50B, ZNF398, SLC25A25, SLC38A8, H2BC26, SMIM13, MRE11, CIT, BEGAIN, RAB3GAP2, GFM2, NSMF, AGMO, XRN2, IFT74, PTP4A1, OSTC, ZNF880, SPATA33, KNTC1, LRRC40, CUL2, BLVRB, ZNF33B, DAXX, LRRC37A3, PAPPA2, TBC1D5, TBC1D24, NUDCD1, PDE7A, MFN2, JAZF1, SLC25A32, TBC1D8, ACOX2, TAF6, NFKBIE, SMCHD1, CDKAL1, ST3GAL2, PEX16, SLC7A8, RPS26, ABITRAM, TMEM186, DECR1, ZNF597, ARFIP2, EVI5, DRC1, ANKRD17, SLC6A7, KCTD8, EIF4E, MSANTD3-TMEFF1, RNF112, DSCC1, SLC27A4, TSEN15, NANOS3, CNIH2, LRRC66, PLAG1, TSPOAP1, MTMR6, AFG2A, SRGAP2B, PTPN21, USE1, CHST11, TMEM135, CHCHD4, SEPTIN9, ZNF593, MREG, RPL30, IFI35, TOR2A, SIGIRR, KLHL28, VPS54, LHX6, MPRIP, SASS6, DLG2, MSN, DDHD1, ZER1, CWC27, PLOD1, SLC6A12, FEM1A, DNAJC13, ZNF250, CCDC120, P3H4, HM13, ZNF335, EEF1A2, FBLN1, DHX8, RPS5, MTHFSD, FCSK, MTCH2, SAT2, RDH13, BCAS4, BCAP31, CMC1, DIPK1A, AHDC1, RINT1, MX1, KIAA0513, PDK2, RELCH, ALG9, HDAC6, GOLGA8M, MED16, TMEM201, PYGO1, FOXF2, PTPN18, ZMYM1, RAMP3, OGDH, LIG4, PCBD1, MAPK12, H4C5, NT5M, DNAJC24, ABCC12, DGCR8, ZMIZ2, BAG6, NFU1, KIF1A, PROSER1, MPLKIP, TRIOBP, TTYH1, L3MBTL2, APOL2, PRKACB, LCOR, ETFBKMT, FBLL1, MARCHF1, ERBB2, STYX, UBR3, SCG5, TMEM120B, ICE2, SENP6, ADGRL1, NDUFS4, SMARCC2, OSBPL3, NAP1L1, AARS1, HMGA1, PIAS2, CYP26A1, NLRC5, SUN3, BMPR2, ACADVL, TMEM132E, SHPRH, ZNF175, SRSF10, S1PR3, USP14, MAD2L1BP, SGK3, S100A11, FAR1, NT5C2, GRIK3, FNDC5, OGFR, LRP12, PTAFR, TOGARAM1, GABBR1, CLDN5, GAK, COQ10B, UNG, CTSZ, HLA-E, GLCE, MMS22L, KCNK9, NCDN, ADGRB2, CPT1C, EFCAB11, ATP1A3, ENTPD6, TRMT61A, POLR1F, VPS37A, CRYGS, MAPK11, FKTN, DACT2, EGLN1, XPR1, CLIP3, CCDC191, SVIP, ABTB1, ATG2B, FAM227B, TMTC3, GUCY2F, LRP6, ATXN7L2, ZNF280D, CCDC183, FOXO3, GPALPP1, HEYL, FRK, PLA2G4E, MND1, SQSTM1, POC5, MGAT1, SMIM10L1, PPA2, PTPDC1, EXOC6, TPP2, IFITM3, NAALADL2, SGIP1, CTBS, PI4KA, DPP9, ATF6, CAMSAP3, SIGLEC8, DDX18, REXO1, LRRC49, NRAP, SHMT2, STN1, CSNK1D, MEI4, MED30, GABRG1, LAPTM4B, BLZF1, SUGCT, MBNL3, CLU, ERGIC1, ANKRD30BL, RNF31, STARD3NL, NBL1, PPP1R12C, SFMBT1, APOE, ALG14, DLL1, CRYM, THAP1, HYI, R3HCC1L, SUCO, SF3B6, GIT1, KCNIP3, EHD2, KCNQ2, RPS3, MATCAP1, ZNF717, MIS18BP1, TM9SF2, TRIP12, GRAMD2B, GNB1L, GOLGA3, PSD2, MPZ, TMLHE, FNDC3B, POLR2K, HABP2, RNF170, AP4E1, DIPK2A, INVS, PPP3CC, METTL9, AIP, HERC3, ZNF641, THTPA, PPP1R26, TMEM63B, PAK6, RBIS, MYOZ2, COL5A1, CDNF, PSMD14, FASN, GRAMD1C, POU3F2, HINFP, MTFR1, MIEF1, RNF32, MOB1B, CDH20, BMP2, USP3, TRAPPC8, NPHS1, THRA, TDRD5, ZSWIM2, SLC43A1, FOSB, MCMBP, CD28, CACNA1I, SLC1A6, DOP1A, LRRC41, PLXNA1, CCAR2, TSGA10, ZNF681, DLST, FTCD, ZBTB4, CYP7B1, MARS2, ZSCAN16, LBH, BST2, RTN4RL2, PPEF2, HAL, MTHFR, MAGOH, EFR3B, SPRY2, ARHGEF10L, CHIC1, LRRN4, ZNF431, CADM2, EPOP, CALCOCO1, LAMP3, PRKCSH, MBTPS2, NKAIN2, CCDC40, UTP18, HPSE, PLBD2, REXO4, S100A16, CLPTM1, NYNRIN, NUAK2, PPP1R12A, SEC22B, UCKL1, TNKS, AGRN, SF3A2, AP1S2, COX7A1, NEURL4, AANAT, FAM204A, MARCHF5, TRMT1, FTL, GPBP1L1, MEP1A, GINM1, CD47, MAD2L1, DYNC2I2, TP53RK, REEP3, ZNF728, PURG, SIRT1, KATNBL1, GPR180, TWF1, COPE, IBTK, ARL5A, AGFG1, DCPH1, PRPSAP1, FLOT1, EFHD2, EBF3, MRPL23, STARD5, NFYA, LIFR, ZDHHC21, CDKL2, PIP5KL1, NDFIP2, LRRC4C, KIAA0825, CD2AP, KLHDC4, RPLP1, CCDC170, RALGAPA1, RTN2, ZNF730, UBE2E2, IFT38, AP3B2, RNF208, NRCAM, LEMD3, CA11, COX10, PDXK, SPTB, ZNF138, SLC39A12, WARS2, NHLRC2, GDAP1L1, KIF2A, TMEM53, ZNF334, FADD, TDRP, SLC3A2, LIPJ, UQCRH, GRIA2, DRC5, DHCR7, NAA16, CTNS, CNTF, MNT, TOP1MT, RPL18A, PPP2R2B, PTPN4, FARSA, CUL9, ZC3H12C, SLC7A10, TRDMT1, IQSEC1, B4GALNT4, CENPB, FLVCR1, NAF1, TATDN1, DTX3, SLC38A3, GEN1, KLRG1, CDC25B, RXYLT1, ERCC8, VAPA, USP33, SLC25A46, SLC26A7, FADS2, ZFAND2B, ADGRB1, ATP1B2, SLCO4A1, PPIL3, MLLT3, ANO1, RIC1, CEP44, NDUFS8, CEP83, PPP1R3F, TBPL1, HIC1, THUMPD3, DMD, CD63, CCDC69, OLFM2, GNAI2, NFKB1, GRAMD4, TMEM128, DYRK1A, LIG1, MYOZ3, SH2B2, YAF2, ULBP2, ITPR3, ARHGEF17, PRPF4, CHGA, PCSK7, PPP6C, SHISA5, TPM2, DMWD, HEPACAM2, ABT1, CCDC88B, RAB2A, POR, PCDH11X, LMBR1, NAE1, STK32C, CBFA2T3, UBR1, EOLA1, RNF40, VRK1, DPP7, LCORL, HCFC1R1, SRPX, DSEL, SOX15, ZWILCH, TEX264, KLHL8, GPATCH2, EHD1, PGF, EIF4EBP1, ASIC1, SPCS3, CLN5, ZNF800, GPI, PAXBP1, TMEM217, POFUT2, TNNT2, PLEKHM2, TTC14, CCDC121, DGKE, VAMP1, CALY, RACK1, PPP2R1A, PSME1, RBM15, REPS1, NXT2, ZNF846, TMEM259, ZNF407, ADCY9, ALDH1A1, BRPF1, ZNF711, ZNF595, APLF, TMEM200B, CDH5, ZFHX2, DUT, SMAD2, MAP10, TRAPPC11, AP2A2, MAPK8IP3, B3GLCT, PSCA, OIT3, DOK4, ACAP2, RAB10, BHLHE40, BEND6, ABCB10, CEP192, DCAF11, AXL, FKRP, ZNF280C, FAM229B, ARMCX4, TRAPPC13, CCM2L, CABIN1, TAF9B, ABHD5, RBM18, PROX1, TRMT11, NSMCE2, EIF2B5, EBP, SIPA1L3, MRPS30, SEC63, SMAP1, MYL6B, AMN1, XPO7, UBXN11, STKLD1, TM2D3, PCDHGA1, HEPH, TIFA, SF3B5, TASOR2, RARS2, SLC25A26, CD274, PIAS3, ZNF77, RPF2, CHST12, UBAP2L, RPL13A, NRG3, SPOPL, GFM1, ME2, SUPT3H, ZDHHC15, MASTL, POU2F1, FLNA, PTPRD, PTPRF, CYP2E1, NCKAP1, MEIS3, MTIF2, PODN, EED, VTA1, VBP1, ARMC7, PDSS2, TRIML2, CELF3, XYLT2, FDPS, BSG, LURAP1L, CTDSP2, SLC41A1, ANKRD13C, MINPP1, CEP57, GAS6, NRIP2, EPHX1, CNOT4, NDUFA8, GDNF, NAGPA, FBXO46, CDK17, LRP11, ACSL3, USP40, CPNE7, NXN, SIKE1, MAPKAPK3, TNFRSF10A, NRXN2, PLEKHJ1, BPNT2, SMPD2, SLC3A1, WDR62, MTA2, RAB30, ATAD2, ZNF777, DUSP18, HRH2, TBX3, SEPTIN6, RPL4, TMEM41B, SOX5, THOP1, DNAJC19, VSIG10L, TMEM126B, EDF1, DAZAP1, NCBP1, ARFGEF1, SLIT1, ITGA1, JUNB, GOLT1B, FBXL4, CDIN1, PPP2R2A, EIF3H, KCNN1, DPH6, LONP1, RDM1, ATOSB, TMEM43, RNF115, GTF3C1, ABAT, ZDHHC8, PIK3CA, CYFIP1, RRS1, PANK3, ZFTRAF1, GTPBP8, GMFG, FKBP8, WDFY3, RBM26, LRRC75A, ATXN3, FGD1, TPH2, SRM, DDX23, COL7A1, RBP7, SSBP3, PFKP, LIX1
